Paper: PMC11642932
Gene lists read by software from the paper's tables and supplementary files (Rummagene). Names were converted to human gene symbols, whatever the organism studied; row order is not kept.

Column: pone.0315324.s004.xlsx-Table_3-Differential_Proteins_B_VS_A
Genes (106): S100B, AZGP1, SLC25A15, TEP1, GLO1, VPS39, EXOC3, SMARCA2, BPGM, APOC1, GTF3C4, UFSP2, HACL2, HSPB6, ADISSP, ORM2, ITSN2, EMG1, TF, MPRIP, TMEM214, FCHO2, RPP30, NMRAL1, PTBP3, NDC1, DENND4C, IFT27, TRIO, CSTF1, PTX3, IPO8, SNCG, HPX, HCLS1, TMF1, CFAP20, IL18, ATRN, TUBGCP3, RBM39, RASA1, TRIM4, AHCTF1, SCFD2, CDHR2, NBAS, LTN1, PPIP5K2, KCNAB2, CAD, APOA2, AMBP, AHSG, PGLS, HABP2, ACTB, TUBB8, AMACR, EEFSEC, ITIH2, SULT1A1, APOA1, APCS, CDV3, KNG1, OGN, GK, MTOR, PCSK1, ASCC3, GFM2, CEMIP2, COL3A1, ECHDC3, RBP4, ORM1, OAS1, TMPO, SIN3A, NPC1, SPATS2L, VTN, PRP4K, FNDC3B, MEMO1, FMNL2, ITPR3, C6, ERN2, RPS10, SULT1A2, GC, THOC6, SERPINA7, TRRAP, TUBGCP2, TSLIG3A, NUP85, PLD1, AFM, PROS1, PLA2G2A, C7, MYO6, SPPL2A

Column: pone.0315324.s004.xlsx-Table_3-Differential_Proteins_C_VS_A
Genes (57): C7, ZNF326, BTF3, FUT3, OLFM4, EPX, TUBB8, ACTB, POSTN, COL3A1, YME1L1, NDUFAF7, FAAH, TNXB, MPP7, RPL13A, ABCA8, CARHSP1, MEMO1, NDUFB9, ATM, ACTG2, TSLIG3A, NDUFB11, PTX3, TMEM109, NDUFAF3, PPIH, NMRAL1, EXOC3, HP, VRK3, TBC1D4, ISCA2, ALDH1L1, BICDL2, FMNL2, LDB3, MBD2, CDHR2, LSM1, PRSS2, PRPSAP2, RPL18, MFAP2, GPAT3, PRG2, RPL19, MFAP5, AHCTF1, ITSN2, HCK, SCFD2, LAD1, MYBBP1A, NXPE1, DTNA

Column: pone.0315324.s004.xlsx-Table_3-Differential_Proteins_D_VS_A
Genes (131): TMF1, PGLS, RRM1, SCLY, MARCKS, EDIL3, SNRNP200, PLEKHA7, NBAS, MFAP2, SMU1, USH1C, COL3A1, PI4KA, NXPE1, TBCA, MYO6, NFU1, GGCT, CSRP1, DSTN, AHSG, SLC27A1, HSPB1, SCRN1, FTL, HMGB3, PPIH, EXOSC9, UBR5, PDCD5, CSTF1, EFTUD2, PEX6, HSPB6, CARS2, DTYMK, SNX3, DDX60, DHX36, AHCTF1, OLFML1, DST, TMSB4X, PRXL2B, HNMT, HNF4A, RAD23A, AMBP, GMFB, AZGP1, LDB3, TSLIG3A, IPO11, ITPR3, MTFR1L, SEC24A, ERBIN, CD44, HPGDS, RPL36AL, EIF1, CORO2A, UBR1, ZZEF1, NEDD8, CARMIL1, EEFSEC, SMARCA2, PDLIM1, TF, BASP1, CAST, ELMO3, PDS5B, NPTN, NUP85, UCHL3, RPS10, PARK7, SRPK1, SAMD9, CD59, HPX, AGT, CTCF, USP39, EXOC3, IL18, SMC2, VWF, ASCC3, PTMA, TMCC3, CA1, MAP2K1, HNRNPA2B1, BPGM, ALDH18A1, CAD, TEP1, ZNF22, APOA2, CLEC3B, TUBGCP3, ACP6, MYBBP1A, CNN1, FXYD3, GIMAP4, FABP3, UCHL1, DKC1, UBE2M, CD99, TAGLN, SPECC1L, GLO1, ATOX1, C7, FKBP3, MYH14, MTOR, AK1, SUMO2, COPS3, HACL2, DOCK5, CLC, FCHO2, FAAH

Column: pone.0315324.s004.xlsx-Table_3-Differential_Proteins_C_VS_B
Genes (52): WDR3, C8A, C5, MIER1, SERPINA3, ECHDC3, TMSB10, NPC1, CP, CCL15, PPP2CA, C3, SERPINF2, CROT, FGA, SERPINA6, AFM, DFFB, HPR, CGGBP1, MVB12A, CFHR1, GBP1, CLIC6, HRG, GUCA2A, SYNJ2, APOA2, CFI, ORM1, PTMS, MXRA5, FGB, DHRS9, HCLS1, CEACAM5, C8B, IFIT1, ARL15, CFB, LRG1, APOL1, MFAP2, C4BPA, CDV3, PROS1, NUDCD2, HP, C9, FGG, SAA4, CEACAM1

Column: pone.0315324.s004.xlsx-Table_3-Differential_Proteins_D_VS_B
Genes (45): PBRM1, CTCF, SF1, CRIP1, LGALS2, NUP153, LRWD1, H1-3, EXOSC9, MGMT, SASH3, LIMS1, NMRAL1, TOR2A, ZNF22, EIF1, ALPL, DIMT1, UFM1, ECHDC3, DPF2, PGM2L1, SNX3, HNRNPAB, FCN3, SEMA4A, RBM17, ITGAX, BASP1, ATOX1, LEFTY1, GIMAP4, EIF1AX, RIGI, NDC1, PSMB9, HNRNPA2B1, TCEA1, DTYMK, FKBP3, CD99, CCNY, CRBN, APCS, KCNAB2

Column: pone.0315324.s004.xlsx-Table_3-Differential_Proteins_D_VS_C
Genes (74): SLC16A1, COL1A2, HMGB3, H1-0, HPGDS, CNRIP1, NCF2, MPP7, CARHSP1, MAOA, AK1, HMBS, TMEM109, DTYMK, APOA2, COL5A1, MRPL52, ARL15, BASP1, DHRS9, FXYD3, ZNF22, RCN3, PTRHD1, LRG1, STK10, PGM2L1, SLC39A11, TMSB4X, MAP2K1, ALDH1L1, PIR, ERBIN, CTCF, MZB1, LMOD1, APOC3, TBCA, SAA4, ATOX1, PCK2, TBC1D8B, APOL1, CLIC2, CEACAM5, NDUFS4, ECHDC2, TTC9C, CA2, CLIC6, HP, WLS, PRXL2B, ZNF638, NMRAL1, SPINT2, MAN2C1, STK38L, GPHRB, DPF2, TSC22D4, SYNM, SYNJ2, MVD, DFFB, PSMG4, PDCD5, BID, NBN, HPR, ORM1, CD99, METTL15, NUBP2
